Paper: PMC7816316
Gene lists read by software from the paper's tables and supplementary files (Rummagene). Names were converted to human gene symbols, whatever the organism studied; row order is not kept.

Column: 12931_2020_1612_MOESM1_ESM.docx-1-Gene
Caption: which were reported to be differentially expressed between latent and active tuberculosis patients (il4, sec**1**)  Additional file 1: Table S1. The list of selected mRNAs that were reported to distinguish between ATB and LTBI in previous studies Table S2 The probes of 27 selected mRNAs for dcRT-MLPA. Table S3 The reaction steps in dcRT-MLPA. Table S4 The location and symbol of selected 107 SNPs with p value less than E-05. Figure S1. Flow chart. Figure S2. 9 mRNAs with statistically differential expression in ATB and LTBI patients. Figure S3. The receiver operating characteristic curve (ROC) of the selected mRNA in distinguishing ATB and LTBI patients
Genes (28): B2M BCL2 CASP8 CCL19 CCR7 CD4 CD8A CXCL10 CXCL8 CXCR5 FCGR1A FOXP3 FPR1 IFNG IL2RA IL4 IL6 IL7R LTF MARCO MMP9 PGM5 SEC14L1 TGFB1 TIMP2 TNFRSF10C TNFRSF1A TNFRSF1B

Column: 12931_2020_Article_1612.nxml--Related_Genes
Caption: After eQTL mapping, we selected out the significant SNPs with the following strategy (Table **3**)  Selected SNPs, related genes and corresponding selection strategies-EEF2KADRA2CTPK1TACR3LIPGMBPTTC7APTPRU
Genes (8): ADRA2C EEF2K LIPG MBP PTPRU TACR3 TPK1 TTC7A
